Paper: PMC6288178
Source: Rummagene, which extracts columns of genes from supplementary tables. Genes are given as human symbols even where the study used another organism, and not in the table's order.

Column: fgene-09-00513.nxml--Upstream_regulator
Caption: were β-estradiol, α-synuclein, and β-catenin. Other additional relevant upstream regulators are included in Table **2**  Upstream regulatorsBeta-estradiolSNCACTNNB1ProgesteroneHTTCREB1JAK1/2BDNFJUNIFNGDihydrotestosteroneESR1
Genes (8): CTNNB1, HTT, BDNF, JUN, ESR1, SNCA, IFNG, CREB1
